Paper: PMC4158573
Source: Rummagene, which extracts columns of genes from supplementary tables. Genes are given as human symbols even where the study used another organism, and not in the table's order.

Column: srep06309.nxml--Unnamed_0
Caption: SNPs in 7 genes, CLOCK, CRY2, NPAS2, PER1, PER2, PER3, and TIM, were selected (**Table 3**)  Genotype and minor allele frequencies of 30 SNPs in 7 genes in 925 controlsCLOCKCRY2NPAS2PER1PER2PER3TIM
Genes (5): CLOCK, NPAS2, PER1, PER2, PER3

Column: srep06309.nxml--Gene
Caption: SNPs in 7 genes, CLOCK, CRY2, NPAS2, PER1, PER2, PER3, and TIM, were selected (**Table 3**)  Genotype and minor allele frequencies of 30 SNPs in 7 genes in 925 controlsCLOCKCRY2NPAS2PER1PER2PER3TIM
Genes (6): CLOCK, CRY2, NPAS2, PER1, PER2, PER3
